Gene lists read by software from the paper's tables and supplementary files (Rummagene). Names were converted to human gene symbols, whatever the organism studied; row order is not kept.

Genes (9): CAPN1, GSTA4, INTS1, KCNK4, MTSS2, NARS1, PLCL2, SNCG, WSCD2
Column: fvets-09-824677.nxml--Unnamed_0
Caption: significant hypo- and hypermethylated DMRs and DMPs, a series of genes (DMGs) (Tables 2, **3**)  Expression levels of genes with differentially methylated promoters (DMPs)CAPN1GSTA4INTS1KCNK4MTSS1LNARSPLCL2SNCGWSCD2

Genes (19): A1BG, CABIN1, CAPN1, CD81, GSTA4, INTS1, KCNK4, MAD1L1, MTSS2, NARS1, PCDH19, PEX1, PLA2G5, PLCL2, PSMG4, SNCG, SNX33, WDR45B, WSCD2
Column: Data_Sheet_1.docx-1-Gene
Caption: from 4 to 6 years and carried the ARQ/ARQ genotype for the PRNP gene (**Supplementary Table S1**)  Click here for additional data file

Genes (93): ACSM1, ADAM33, ADAMTS15, ALDH1A1, ALDOA, ANP32A, APOC4, AQP3, AREG, ATP2A1, BMP3, BMP5, BTG2, C1QTNF3, CA13, CAPG, CAPN6, CCL26, CCN4, CCND1, CD59, CFTR, CIMIP4, COL14A1, COL1A1, COL3A1, CP, CXCL12, CXCL13, DCN, DLGAP4, DMXL1, EGR1, FABP4, FOLR3, FOS, FST, GNA14, GPX1, GREM1, HOXA4, HOXA9, HOXC6, IFI30, IGFBP5, IRF6, ITGB2, KCNJ3, KCNK2, KMT2E, KRT38, LCAT, LCP1, LDB2, LRRFIP2, LTBP1, MAP3K7CL, MARVELD3, MGMT, MMP12, MTNR1B, MYH11, NID1, NR4A1, OSMR, P4HA1, PI15, PI16, PLIN2, PRLH, PTGS2, PTX3, RAB40B, RAMP1, RASL11B, RBM26, ROR1, SCPEP1, SEL1L3, SERPINF1, SFRP4, SLAMF7, SLC11A1, SLC2A5, STAR, THBD, TLR7, TRMT1L, TTC21B, UBTF, VAV3, VIP, WIF1
Column: Table_8.XLSX-moc_s_ANNOT-gene_name_1
Caption: (31) revealed enriched pathways corresponding to unblocking of NMDA receptors, glutamate binding, and activation (**Supplementary Table S13**)  Click here for additional data file

Genes (13): C1QC, COL6A5, CXADR, FOS, IGFBP5, ITGB2, KAZALD1, MARVELD3, PLIN2, PLS1, SH3BP4, SLC11A1, TMEM170B
Column: Table_8.XLSX-moc_s_ANNOT-gene_name_2
Caption: (31) revealed enriched pathways corresponding to unblocking of NMDA receptors, glutamate binding, and activation (**Supplementary Table S13**)  Click here for additional data file

Genes (45): ALDH1A1, AP4M1, CD1E, CD68, CD84, COL1A2, COL3A1, DCN, DENND2D, DUSP1, EGR1, FABP4, FKBP5, FOS, GALM, GATA3, HK3, HOXC6, HS3ST1, IGFBP5, ITGB2, LAPTM4A, LCAT, MFAP5, MPZL2, OLFML3, OPRK1, PAEP, PBX1, PDE3A, PLIN2, PLOD1, PRKCD, RBM26, S100A8, SERPINF1, SLC11A1, SLC2A5, SOAT1, STAR, SYNPO2, TLR7, TNFAIP6, TREM2, VIP
Column: Table_8.XLSX-moc_s_ANNOT-gene_name_3
Caption: (31) revealed enriched pathways corresponding to unblocking of NMDA receptors, glutamate binding, and activation (**Supplementary Table S13**)  Click here for additional data file

Genes (142): ACSM1, ADAM33, ADAMTS15, ALDH1A1, ALDOA, ANP32A, AP4M1, APOC4, AQP3, AREG, ATP2A1, BANK1, BCAR3, BMP3, BMP5, BTG2, C1QC, C1QTNF3, C4B, CA13, CAPG, CAPN6, CCL26, CCN1, CCN4, CCND1, CD1E, CD44, CD59, CD84, CFTR, CIART, CIMIP4, COL14A1, COL1A1, COL1A2, COL3A1, COL6A5, CP, CXADR, CXCL12, CXCL13, DCN, DEFB1, DENND2D, DLGAP4, DMXL1, DUSP1, EGR1, FABP4, FKBP5, FOLR3, FOS, FST, GAL, GALM, GATA3, GMIP, GNA14, GPX1, GREM1, HK3, HOXA3, HOXA4, HOXA5, HOXA9, HOXC6, HS3ST1, IFI30, IGFBP5, INPP5F, IRF6, ITGB2, ITGBL1, KAZALD1, KCNJ3, KCNK2, KMT2E, KRT38, LAPTM4A, LCAT, LCP1, LDB2, LRRFIP2, LTBP1, MAP3K7CL, MARVELD3, MFAP5, MGMT, MMP12, MPZL2, MTNR1B, MYH11, NES, NID1, NR4A1, OLFML3, OPRK1, OSMR, P4HA1, PAEP, PBX1, PDE3A, PI15, PI16, PLIN2, PLOD1, PLS1, PRKCD, PRLH, PTGS2, PTX3, RAB40B, RAMP1, RASL11B, RBM26, ROR1, S100A8, SCPEP1, SEL1L3, SERPINF1, SFRP4, SH3BP4, SH3PXD2B, SLAMF7, SLC11A1, SLC2A5, SOAT1, STAR, SYNPO2, THBD, TLR7, TMEM170B, TMTC4, TNFAIP6, TREM2, TRMT1L, TTC21B, UBTF, VAV3, VIP, WIF1
Column: Table_8.XLSX-Annotated_genes-Gene_name
Caption: (31) revealed enriched pathways corresponding to unblocking of NMDA receptors, glutamate binding, and activation (**Supplementary Table S13**)  Click here for additional data file

Genes (1984): AACS, AARS1, AARS2, ABAT, ABCA10, ABCA13, ABCA3, ABCA5, ABCA7, ABCB10, ABCB9, ABCC12, ABCC8, ABCF1, ABHD14B, ABHD4, ABLIM1, ABLIM2, ABLIM3, ABR, ABTB2, ACACA, ACACB, ACADS, ACAN, ACE, ACLY, ACOT7, ACOT9, ACOX2, ACOX3, ACP5, ACSS1, ACTN1, ACTN3, ACTN4, ADA, ADAM12, ADAM18, ADAMTS10, ADAMTS12, ADAMTS14, ADAMTS17, ADAMTS2, ADAMTS7, ADAP1, ADAP2, ADARB2, ADAT2, ADCY1, ADCY2, ADCY7, ADCY9, ADCYAP1R1, ADD1, ADD3, ADGRA2, ADGRB1, ADGRD1, ADGRE1, ADGRV1, ADISSP, ADORA1, ADORA2A, ADORA2B, ADRA1D, ADSS1, AEN, AFAP1, AFAP1L2, AFDN, AFF4, AGBL1, AGPAT4, AHI1, AHNAK, AHNAK2, AIFM2, AJAP1, AK9, AKAP4, AKAP8, AKT1S1, AKT3, ALAS1, ALDH1L1, ALKBH5, ALOX12B, ALOX5, ALOX5AP, ALOXE3, ALS2CL, ALX4, AMZ1, ANAPC10, ANGEL2, ANHX, ANK1, ANKFN1, ANKLE2, ANKRD13D, ANKRD33B, ANKRD37, ANKS1A, ANKS3, ANO1, ANO10, ANO5, ANO9, ANXA6, AP1B1, AP2A1, AP2A2, APBA2, APBA3, APBB3, APC2, APCDD1, APLP2, AQP1, AQP11, AR, ARFGAP1, ARHGAP20, ARHGAP22, ARHGAP23, ARHGAP33, ARHGAP35, ARHGAP36, ARHGAP39, ARHGAP42, ARHGAP44, ARHGAP45, ARHGDIG, ARHGEF1, ARHGEF10, ARHGEF15, ARHGEF16, ARHGEF17, ARHGEF40, ARHGEF7, ARID3A, ARL16, ARL5C, ARL6IP4, ARMC5, ARMC7, ARMCX3, ARNT2, ARPC1B, ARRB1, ARSB, ARSD, ARSG, ARX, ASAP1, ASB4, ASCC1, ASCC2, ASCC3, ASTN1, ASXL3, ATAD1, ATCAY, ATG16L2, ATG2A, ATG4A, ATP11A, ATP2A1, ATP2A3, ATP2B2, ATP2B3, ATP2C2, ATP6V0D1, ATP7B, ATP8A1, ATP8A2, ATP9B, ATPAF2, ATRNL1, AVPI1, AXIN2, B3GAT2, B4GALNT4, B4GALT7, BABAM1, BACE1, BAHCC1, BAIAP2, BAK1, BAX, BCAR1, BCAS1, BCAS3, BCAS4, BCL3, BCO1, BCOR, BCORL1, BDKRB2, BLNK, BMP2, BMP6, BOP1, BPIFB2, BRF1, BRI3BP, BRINP3, BRPF3, BRSK1, BSN, BTBD6, BTNL2, BTNL9, C10orf90, C16orf78, C16orf89, C16orf90, C19orf44, C20orf96, C2CD3, C4BPA, C4orf54, C9, CA2, CA6, CA7, CAB39L, CABLES2, CACNA1D, CACNA1E, CACNA1F, CACNA2D1, CACNA2D2, CACNG3, CACNG4, CALHM2, CALN1, CALY, CAMK2B, CAMK2G, CAMK4, CAMSAP3, CAMTA1, CAND2, CANT1, CAPN15, CAPN5, CAPN8, CARM1, CARMIL2, CASP6, CASP9, CASTOR2, CASZ1, CATSPER1, CATSPERB, CATSPERE, CATSPERQ, CAV2, CAVIN1, CAVIN3, CBFA2T3, CBLIF, CBLN4, CBY2, CCBE1, CCDC120, CCDC159, CCDC178, CCDC185, CCDC27, CCDC40, CCDC57, CCDC85C, CCDC88B, CCDC88C, CCDC92, CCL25, CCN5, CCND3, CCNF, CCNL2, CCSER1, CD226, CD6, CD68, CD82, CDC20B, CDC34, CDC42BPB, CDC42BPG, CDH12, CDH13, CDH18, CDH2, CDH22, CDH23, CDH4, CDH5, CDHR1, CDHR5, CDIP1, CDK1, CDK14, CDK2AP1, CDKAL1, CDKL1, CDR2L, CDYL, CELSR3, CENPQ, CEP104, CEP112, CEP162, CEP164, CEP57, CERS3, CES4A, CETN2, CFAP20DC, CFAP46, CFAP53, CFAP58, CFAP61, CFAP73, CGNL1, CHAC1, CHAF1A, CHAT, CHCHD4, CHD5, CHKA, CHMP4B, CHMP6, CHRM4, CHRNA3, CHST15, CHST8, CHSY1, CIMAP1C, CIMAP1D, CIPC, CLCN4, CLCN7, CLDN12, CLDN15, CLEC14A, CLEC16A, CLEC3B, CLIP2, CLMN, CLN6, CLSTN1, CLUH, CMBL, CMIP, CMTM3, CMTM4, CMTM5, CMTR1, CMYA5, CNBD1, CNDP1, CNGA4, CNN2, CNOT3, CNP, CNTN2, CNTN4, CNTNAP1, COA8, COBL, COG3, COG4, COL13A1, COL14A1, COL1A1, COL22A1, COL23A1, COL26A1, COL4A1, COL4A2, COL4A5, COL5A3, COL9A1, COLEC12, COQ8A, CORO1A, CORO2B, COX10, COX8A, CPA1, CPA5, CPAMD8, CPB2, CPE, CPEB3, CPED1, CPNE5, CPNE7, CPNE9, CPXM2, CREB3L3, CREBBP, CRKL, CRLF2, CRMP1, CRTAP, CRTC1, CRYAB, CRYBA4, CSF1R, CSF2RA, CSGALNACT1, CSMD1, CSMD3, CSNK1D, CSNK1G2, CSNK2A2, CSPG4, CST6, CSTPP1, CTDP1, CTIF, CTNNA3, CTNND2, CTSW, CTTN, CTU2, CUBN, CUEDC2, CUL4A, CUL9, CUX1, CXCL12, CXCL14, CYB5R1, CYBA, CYFIP2, CYP26A1, CYP2E1, CYP46A1, CYP8B1, CYREN, CYTH1, DAAM2, DAGLB, DBNL, DCAF12L2, DCLK2, DCT, DDA1, DDB1, DDC, DDX39A, DDX41, DDX59, DEAF1, DENND2A, DEPP1, DEUP1, DFFA, DGKK, DHRS12, DHX29, DHX30, DHX33, DHX58, DIAPH1, DIAPH2, DIAPH3, DIP2C, DISC1, DISP1, DISP3, DKK2, DLC1, DLG2, DLG4, DLG5, DLGAP2, DLGAP4, DLK1, DMXL2, DNAAF5, DNAH1, DNAH10, DNAH14, DNAH17, DNAI2, DNAJA3, DNAJC24, DNAJC5, DNASE1L2, DNMT1, DNMT3B, DNTTIP1, DOC2B, DOCK1, DOCK2, DOCK3, DOCK9, DOHH, DOK4, DOK5, DOK6, DOT1L, DPF3, DPM1, DPP6, DPP9, DRC3, DRD2, DRGX, DTX1, DTX4, DUOX2, DUSP10, DUSP29, DUSP4, DUSP5, DUSP7, DUSP9, DVL2, DYNC1H1, DYNC2I1, DYRK1B, EBF3, EBF4, EBPL, EDA2R, EDARADD, EDEM1, EEF1AKMT1, EEF2, EEFSEC, EEPD1, EFCAB12, EFCAB8, EFHC2, EFNA5, EFNB2, EGFL8, EGFLAM, EGLN2, EHD1, EHD4, EHMT2, EIF2D, EIF3A, EIF4A1, EIF4EBP1, EIF4H, ELAVL1, ELOVL6, EMILIN2, EMILIN3, ENDOV, ENPP6, ENPP7, EOGT, EP400, EPHB4, EPN2, EPN3, EPO, EPS15L1, ERC2, ERCC2, ERGIC1, ERLIN2, ERN2, ERRFI1, ESAM, ESRP1, ESYT2, ETNK2, ETV4, EVC, EVC2, EVL, EWSR1, EXOC2, EXOC3, EXOSC10, EXOSC7, F10, F12, F13A1, F2, F2RL3, F8, FA2H, FADD, FADS2, FAH, FAM135B, FAM13C, FAM169A, FAM174B, FAM184A, FAM193A, FAM20A, FAM50A, FAM53B, FANCA, FANCB, FANCM, FARP1, FASTKD4, FAT2, FAT3, FAXDC2, FBF1, FBN3, FBRS, FBXL16, FBXO15, FBXO2, FBXO31, FBXW4, FBXW8, FCSK, FECH, FER, FERMT3, FEZF2, FGF18, FGF2, FGF9, FHAD1, FHIP1A, FHIP2A, FHOD3, FIBP, FLCN, FLII, FLNB, FLNC, FMN1, FN3K, FNDC1, FOXF1, FOXH1, FOXK1, FOXN1, FOXO3, FOXP4, FRAS1, FRMD4A, FRMD5, FRMD8, FRS3, FSCN1, FSTL4, FSTL5, FTO, FUNDC2, FUT2, FYCO1, G6PD, GAA, GAB1, GABRA5, GABRB1, GABRB2, GABRQ, GABRR2, GADL1, GAK, GAL, GALNS, GALNT10, GALNT16, GALR2, GAS6, GASK1A, GATB, GCM2, GCN1, GDF10, GDPD5, GFER, GGT5, GINS2, GJC2, GLB1L2, GLB1L3, GLCE, GLP1R, GLRB, GMDS, GNA12, GNAI1, GNAL, GNAO1, GNAS, GNAT3, GNB1, GNG7, GOLGA3, GOLT1A, GOT1, GPATCH8, GPC5, GPD1L, GPI, GPR137B, GPR153, GPR20, GPR26, GPRASP1, GPRC5B, GPRC5C, GRAMD1B, GREB1L, GRIA1, GRIA2, GRIA4, GRID1, GRID2, GRID2IP, GRIN2C, GRIN3B, GRK4, GRK5, GRM4, GRWD1, GTF2IRD1, GTF3A, GTF3C1, GTPBP3, GTPBP6, GUCD1, GUCY1A2, GUCY2D, H1-8, H6PD, HACE1, HAGH, HAUS8, HBEGF, HDAC11, HDAC5, HECW1, HELZ, HGS, HGSNAT, HHIPL2, HIP1R, HIPK2, HIRA, HK1, HK3, HMG20B, HNRNPF, HNRNPM, HOMER1, HPS1, HPS4, HSD11B1L, HSD17B8, HSPA12A, HSPA12B, HSPA8, HSPBP1, HTR2A, HTR2C, HTR3A, HTR5A, HTRA3, HTT, HYDIN, IBA57, ICE1, IDH2, IFI30, IFRD2, IFT140, IGF1R, IGF2, IGF2R, IGHMBP2, IGSF9B, IKBKB, IKBKG, IKZF1, IL10, IL10RA, IL16, IL17RE, IL2RA, IL34, IL6ST, ILF3, IMMP1L, INCENP, INF2, INKA1, INPP4B, INPP5A, INPP5J, INPPL1, INSIG1, INSR, INSYN2B, INTS4, INTS6L, IQCE, IQCF6, IQCM, IRAG1, IRF1, IRF5, IRF8, IRF9, IRS4, IRX3, ITGA1, ITGA11, ITGA8, ITGA9, ITGB4, ITPK1, ITPKB, ITPR1, ITPR3, IVD, JADE2, JAKMIP1, JAKMIP3, JARID2, JDP2, JHY, JMJD8, JPH3, KANK2, KATNB1, KAZN, KBTBD12, KCNAB2, KCNB1, KCNH4, KCNH5, KCNH6, KCNK18, KCNK5, KCNK7, KCNN1, KCNN4, KCNQ2, KCNQ5, KCNV1, KDM2B, KDM3B, KDM4B, KDM6B, KEAP1, KEL, KHDRBS2, KIAA0232, KIAA0513, KIAA0753, KIAA1217, KIAA1328, KIAA1671, KIAA1755, KIF13A, KIF19, KIF1B, KIF25, KIF26B, KIF4A, KIF6, KIF7, KIFC3, KIRREL2, KIRREL3, KLC2, KLC3, KLF12, KLHL1, KLHL18, KLHL2, KLHL25, KLHL26, KLHL3, KLHL32, KLHL34, KLHL36, KLHL40, KMO, KMT2C, KMT5B, KNDC1, KNSTRN, KPTN, KRABD3, KREMEN2, KSR1, KSR2, LAGE3, LAMA1, LAMA2, LAMA5, LAMB2, LAMP1, LAMP5, LARS2, LASP1, LAT2, LAYN, LCP2, LDB2, LDB3, LDLRAD4, LEMD2, LENG8, LETM1, LFNG, LGALS8, LHPP, LHX5, LIG3, LIMCH1, LIMD1, LIMK1, LIMK2, LIN52, LIN9, LINGO3, LIPE, LIPG, LLGL1, LLGL2, LMF1, LMNB2, LMO1, LMTK3, LONP1, LONRF3, LOXHD1, LOXL1, LOXL4, LPCAT1, LPIN2, LPIN3, LRBA, LRFN5, LRMDA, LRP5, LRRC38, LRRC74A, LRRC75A, LRRC8E, LRRK1, LSR, LTBP2, LTBP3, LTBP4, LY6H, LY86, LYNX1, LYPD3, MADD, MAF1, MAGEE2, MAGI1, MAN2A1, MAN2C1, MAOA, MAP1S, MAP2K1, MAP2K5, MAP2K7, MAP3K1, MAP3K11, MAP3K5, MAP3K9, MAP4K2, MAP7D2, MAPK1, MAPK13, MAPK8IP1, MAPK8IP3, MAPKBP1, MAPRE2, MARCHF2, MARK3, MAST1, MATCAP2, MATN2, MAU2, MBD3, MBOAT7, MBTPS1, MC5R, MCAM, MCF2L, MCTP1, MCU, MCUB, MDFI, MDGA1, MDGA2, MDH2, ME3, MECP2, MEGF10, MEGF11, MEGF6, MEGF8, MEIOSIN, MEPCE, MEST, METRNL, METTL24, MFHAS1, MGAM2, MGAT4D, MGAT5B, MGLL, MGRN1, MIB1, MICAL2, MIEN1, MIIP, MINDY3, MINK1, MKNK2, MLH1, MLIP, MLLT1, MLN, MLXIP, MLXIPL, MLYCD, MMAB, MMP17, MMP9, MMRN2, MMS22L, MNT, MOCOS, MOCS1, MOCS3, MOK, MORN1, MORN3, MPEG1, MPND, MRC2, MRI1, MRM1, MRNIP, MROH5, MRPL14, MRPL18, MRPL4, MRPL54, MRTFB, MST1R, MSX1, MTCL1, MTHFD1L, MTHFSD, MTMR14, MTMR4, MTMR8, MTSS1, MVD, MXRA8, MYBL2, MYBPC3, MYCBPAP, MYDGF, MYH10, MYH14, MYH7B, MYO15A, MYO15B, MYO16, MYO18A, MYO18B, MYO1C, MYO1E, MYO1G, MYO1H, MYO5C, MYO7A, MYO9B, MYOC, MYOM2, MYRF, MYRIP, MYT1, N4BP3, NAA10, NAA38, NAALADL1, NADK, NAGPA, NALF2, NAPA, NARS1, NAV1, NBEAL2, NCAM1, NCAPG2, NCLN, NCOR2, NDRG4, NDST1, NDUFA3, NECAB2, NECAB3, NECTIN1, NEDD4L, NEK7, NELFA, NETO1, NEU3, NEURL1B, NFASC, NFATC1, NFATC2, NFIX, NFKB1, NHS, NISCH, NKIRAS2, NLE1, NLGN2, NLRC3, NLRP9, NME7, NMNAT2, NOD2, NOL4L, NOM1, NOSIP, NPAS1, NPBWR2, NPEPL1, NPRL3, NPY1R, NR2C2, NR2E1, NRAP, NRDE2, NRG4, NRXN2, NRXN3, NSD2, NSD3, NSG1, NSRP1, NSUN2, NSUN6, NT5C, NT5DC2, NTN1, NTPCR, NTSR1, NUAK2, NUDCD3, NUDT19, NUMBL, NUP43, NUTM1, NWD1, NWD2, NYNRIN, OBSCN, OCSTAMP, OGFOD2, ONECUT1, ONECUT2, OPHN1, OPTC, OR10W1, OR1M1, OR2M4, OR3A2, OR8D2, ORAI3, OSBP, OSBP2, OSBPL2, OSBPL7, OTOG, OTOP2, OTOP3, OTUB1, OTUD7A, OVOL2, OVOL3, P2RX3, PABPC1L, PACSIN1, PACSIN3, PAFAH1B3, PAK5, PALM, PAPLN, PAQR5, PARD3, PARD6B, PARD6G, PARM1, PARP1, PARP12, PAX1, PAX2, PAX6, PBX4, PCCA, PCDH1, PCDH15, PCDHA11, PCDHA5, PCDHB6, PCIF1, PCNX2, PCNX3, PCOLCE, PCSK6, PCSK7, PDAP1, PDE10A, PDE1C, PDE2A, PDE4A, PDE8A, PDGFRB, PDIA2, PDLIM7, PDPK1, PDSS2, PEG10, PEPD, PER1, PERP, PES1, PEX1, PEX14, PEX3, PFKFB2, PFKFB3, PFKFB4, PFKP, PGAM5, PGAP2, PGF, PGS1, PHACTR3, PHKG1, PHLDB3, PI4KA, PIAS4, PIK3C2A, PIK3C2B, PIK3CD, PIK3R1, PIP, PIP4K2B, PISD, PITPNM1, PITPNM2, PITPNM3, PITRM1, PKHD1L1, PKNOX2, PLA2G4A, PLA2G4D, PLA2G4E, PLAT, PLCB1, PLCB4, PLCE1, PLCG2, PLCH2, PLCXD3, PLD5, PLEKHA2, PLEKHA4, PLEKHA6, PLEKHA7, PLEKHD1, PLEKHG5, PLEKHH1, PLEKHH3, PLEKHM1, PLIN5, PLLP, PLPPR2, PLXNA2, PLXNA3, PLXNA4, PLXND1, PMM2, PNCK, PNN, PNPLA4, PNPLA6, PNPO, POLE, POLN, POLR2I, POLR3E, POMT2, POR, PPARD, PPIB, PPIL2, PPM1M, PPP1CA, PPP1R15A, PPP1R9A, PPP2R1B, PPP2R2C, PPP2R5C, PPP5C, PPP6R3, PRDM16, PRDM5, PREX1, PREX2, PRG4, PRICKLE2, PRIM2, PRIMPOL, PRKACA, PRKAG2, PRKAR1B, PRKCA, PRKCB, PRKCD, PRKCG, PRKCSH, PRKDC, PRKN, PRLR, PRMT2IP, PRODH2, PROKR2, PROM1, PRPF6, PRR12, PRR14L, PRSS27, PRTN3, PRXL2B, PSD, PSD2, PSD3, PSTPIP1, PSTPIP2, PTCHD4, PTK7, PTOV1, PTPN20, PTPN21, PTPN5, PTPRE, PTPRK, PTPRM, PUDP, PUS1, PWWP3A, PYGB, PYROXD2, QDPR, QTGAL, R3HDML, RAB11FIP3, RAB11FIP4, RAB1B, RAB20, RAB21, RAB26, RAB33A, RAB33B, RAB34, RAB3C, RAB7A, RAB8A, RAD18, RAD9A, RADIL, RALGAPA1, RALGAPA2, RAMP3, RANBP3, RAPGEFL1, RAPSN, RARB, RARS2, RASAL1, RASGEF1A, RASGEF1B, RASGEF1C, RASIP1, RASL10B, RASSF4, RBBP7, RBBP8NL, RBFA, RBFOX3, RBM15B, RBM19, RBM33, RBMS3, RCE1, RDH13, REC114, RECQL5, RELT, RENBP, RER1, RET, RFLNA, RFX1, RFX2, RFXAP, RGL2, RGMA, RGR, RGS11, RGS12, RGS19, RGS20, RGS6, RGS7, RGS9, RHOD, RHPN2, RIMBP2, RIMS4, RIN2, RIN3, RIPK3, RIPOR1, RIPOR3, RLBP1, RNF180, RNF207, RNF215, RNF216, RNF32, RNPEP, ROCK1, ROM1, ROPN1L, RPH3AL, RPRML, RPS19, RPS6KA2, RPS6KA4, RPS6KA6, RPTOR, RPUSD2, RSU1, RTKN2, RUVBL1, RUVBL2, RXFP1, RYR3, S100A14, S100Z, S1PR4, SACK1A, SACK1C, SACK1D, SAMD12, SBK1, SBK3, SCAF1, SCAMP1, SCAMP4, SCAP, SCARF1, SCFD2, SCGN, SCLT1, SCN2B, SCN4A, SCN5A, SCNN1G, SCRIB, SCUBE3, SDF2L1, SDK2, SDR42E2, SEC13, SEC14L1, SEC14L6, SEC24D, SEC61A1, SEL1L2, SELENOW, SEMA3B, SEMA3F, SEMA7A, SEPTIN11, SEPTIN12, SEPTIN9, SERPINA1, SERPINA10, SERPINB9, SERPINF2, SERPING1, SETD1B, SETD3, SEZ6L, SF3A2, SFSWAP, SGCE, SGSH, SGSM1, SGSM2, SH2B1, SH2B3, SH2D4B, SH3GL3, SH3PXD2A, SH3PXD2B, SH3TC2, SHANK1, SHROOM2, SHROOM4, SIGIRR, SIGLEC15, SIL1, SIPA1L3, SIRT2, SLA2, SLC10A1, SLC10A7, SLC12A3, SLC13A5, SLC14A2, SLC15A4, SLC16A5, SLC17A9, SLC18A2, SLC22A1, SLC22A11, SLC22A14, SLC22A23, SLC22A4, SLC22A8, SLC23A1, SLC24A1, SLC24A4, SLC25A19, SLC25A20, SLC25A26, SLC25A29, SLC25A34, SLC25A42, SLC25A48, SLC26A4, SLC26A7, SLC27A5, SLC28A1, SLC29A2, SLC2A10, SLC2A4RG, SLC2A5, SLC2A9, SLC38A12, SLC38A7, SLC38A8, SLC41A3, SLC43A2, SLC43A3, SLC44A2, SLC45A3, SLC45A4, SLC46A3, SLC47A1, SLC47A2, SLC4A1, SLC5A10, SLC66A2, SLC6A1, SLC6A11, SLC6A19, SLC6A20, SLC6A3, SLC6A5, SLC6A6, SLC6A7, SLC7A8, SLC8A3, SLC9A3, SLCO3A1, SLCO5A1, SLIT1, SLIT3, SLX4, SMAD3, SMAD5, SMARCA4, SMC1A, SMG6, SMO, SMOC2, SMPD1, SMPD3, SMURF1, SNAI2, SNAP91, SNCA, SND1, SNTA1, SNX16, SNX20, SNX8, SORBS1, SORL1, SOX13, SPATA19, SPATA25, SPDEF, SPDL1, SPECC1, SPEM1, SPINDOC, SPINT2, SPMAP2, SPNS1, SPNS2, SPON1, SPPL2B, SPSB3, SPTB, SPTBN5, SRCIN1, SRGAP3, SRPX, SRRM3, SRRM4, SS18L1, SSH1, SSU72, ST14, ST3GAL1, ST3GAL2, ST6GALNAC1, ST7, ST8SIA2, ST8SIA5, STAC, STARD13, STARD3, STAT5A, STAT5B, STIM1, STK10, STK24, STK3, STK32B, STPG2, STX1B, SUCLA2, SUDS3, SUGP1, SUGP2, SULT2B1, SUN1, SUPT3H, SUPT5H, SUSD4, SV2B, SYCE1, SYN1, SYNDIG1, SYNE2, SYNE4, SYNGAP1, SYNGR4, SYNJ2, SYT13, SYT7, SYVN1, TACC2, TAF2, TAF6L, TALDO1, TANGO2, TAPT1, TASP1, TBC1D10A, TBC1D10C, TBC1D14, TBC1D22B, TBC1D25, TBC1D2B, TBCB, TBCD, TBX3, TBX5, TCEA2, TCEAL1, TCF3, TCFL5, TCIRG1, TCP1, TDP1, TDRD3, TDRD9, TEAD1, TECPR2, TEKT3, TELO2, TENM1, TENM4, TENT4A, TES, TEX22, TEX264, TFAP2C, TFAP4, TGFBR2, THBS2, THOP1, THRA, THRB, THSD4, TIAM2, TIPE1, TJP3, TKT, TLCD2, TLE2, TLE3, TLE5, TLL1, TLL2, TLN2, TMC6, TMC7, TMCC2, TMEM120A, TMEM131L, TMEM132B, TMEM132E, TMEM135, TMEM139, TMEM145, TMEM161A, TMEM164, TMEM171, TMEM179B, TMEM181, TMEM186, TMEM204, TMEM231, TMEM232, TMEM255B, TMEM266, TMEM41B, TMEM51, TMEM63B, TMEM72, TMEM9, TMPRSS13, TMX3, TNFRSF1B, TNFRSF8, TNK1, TNNI2, TNNI3, TNNT1, TNNT3, TNR, TNRC18, TNS3, TNS4, TNXB, TOP2B, TOP3A, TPCN1, TPGS2, TPM1, TPP1, TPPP3, TRAF3, TRAPPC14, TRAPPC5, TRAPPC6A, TRARG1, TREH, TRIB3, TRIM11, TRIM2, TRIM3, TRIM50, TRIM56, TRIM65, TRIM68, TRIM72, TRIO, TRMT1, TRMT44, TRPC5, TRPV2, TRPV3, TRPV4, TRPV6, TRRAP, TSC2, TSEN2, TSPAN10, TSPAN14, TSPAN17, TTBK2, TTC28, TTC7B, TTPAL, TTYH2, TUB, TUBB2B, TUBGCP2, TUBGCP3, TWF2, TXNRD2, TXNRD3, TYK2, TYSND1, U2AF2, UBA2, UBA52, UBA6, UBA7, UBAC2, UBC, UBE2E1, UBE2I, UBE2T, UBE3C, UBE3D, UBP1, UBQLNL, UBR1, UBXN6, UFD1, UFM1, UGT8, ULK1, ULK3, ULK4, UNC13D, UNC5A, UNC5B, UNC5D, UNC79, UNC93A, UNK, UNKL, UPB1, UPF1, UPK1A, UPRT, UQCC2, URB2, UROS, USH1C, USH2A, USP27X, USP36, USP7, UVSSA, VAC14, VARS2, VASH2, VAT1L, VAV1, VBP1, VDAC1, VGLL4, VILL, VIPR1, VIPR2, VMA21, VPS13D, VPS37C, VPS4B, VRK3, VSIG1, VSTM2L, VSX1, VSX2, VTI1B, VWA1, VWA3A, WASHC5, WBP1L, WDFY4, WDR1, WDR20, WDR25, WDR44, WDR59, WDR62, WDR7, WDR70, WDR72, WDR73, WDR91, WFDC1, WIPI2, WNK4, WNT3A, WNT7A, WNT9A, WNT9B, WRN, WT1, WWC1, WWC3, WWOX, XPC, XPNPEP2, XYLT1, XYLT2, YBX2, YDJC, YPEL1, YPEL2, ZACN, ZBTB46, ZBTB48, ZBTB7A, ZBTB7C, ZC3H18, ZC3H3, ZCCHC14, ZCCHC24, ZDHHC14, ZDHHC16, ZDHHC3, ZDHHC8, ZDHHC9, ZFAND3, ZFAT, ZFPM2, ZFR2, ZFTRAF1, ZFYVE1, ZMIZ1, ZNF175, ZNF180, ZNF185, ZNF219, ZNF235, ZNF26, ZNF268, ZNF276, ZNF366, ZNF382, ZNF385C, ZNF385D, ZNF423, ZNF511, ZNF527, ZNF532, ZNF536, ZNF550, ZNF583, ZNF592, ZNF598, ZNF606, ZNF696, ZNF750, ZNF821, ZNFX1, ZNRF1, ZPBP, ZXDC, ZYX
Column: Table_5.XLSX-Gene_References-Gene_name
Caption: enrichment of hypermethylated DMRs in the calcium signaling pathway and ABC transporters (Figure 5A, **Supplementary Table S10**)  Click here for additional data file

Paper: PMC8888973 (part 1 of 4)
